Source: Rummagene, which extracts columns of genes from supplementary tables. Genes are given as human symbols even where the study used another organism, and not in the table's order.

Genes (21): TP53INP1, LIF, IGF1R, FBXW7, PLK1, TLR4, CCNE1, PAK1, CCND1, RASA1, CDCA3, BCL11A, YAP1, GFRA1, DUSP7, KIF4A, MTA1, ITCH, SOCS3, PBLD, USF1
Column: 13045_2021_Article_1052.nxml--Gene_symbol
Caption: mechanisms of circRNAs involved in TNBC cells are depicted in Fig. 3 and Table **1**  Summary of dysregulated circRNAs in TNBCTLR4YAP1LIFNRDUSP7TP53INP1eEF2kIGF1RCCND1HER2– 103mycCDCA3IGF1 and FGF2LIF、P-STAT3β-catenin, c-myc, and cyclin D1FBXW7CCNE1CCNE1 and CDK2SOCS3RASA1ITCHPAK1KIF4ABCL2, BAX and BAKPBLDPLK1USF1MTA1MMPsEg5BCL11AGFRA1Raf1

Paper: PMC7937293
